Source: Rummagene, which extracts columns of genes from supplementary tables. Genes are given as human symbols even where the study used another organism, and not in the table's order.

Genes (182): RS1, PEX7, RHO, CDH3, CEP290, PHYH, PRCD, BBS2, MAK, RLBP1, ELOVL4, MERTK, GRK1, OPN1LW, GRM6, SNRNP200, KCNV2, KCNJ13, BBS7, PDE6A, CNGA3, CFH, FLVCR1, RP1, INVS, OFD1, GNPTG, USH1G, MFN2, DMD, PDE6H, ZNF513, WFS1, NPHP3, PROM1, JAG1, WHRN, CNGB3, MTTP, RPGRIP1L, ADAM9, EFEMP1, ALMS1, SPATA7, ABCC6, RGS9BP, TRPM1, TTC8, CABP4, WDR19, RP9, OTX2, BBS5, TEAD1, RIMS1, PANK2, NPHP1, BBS1, FSCN2, AHI1, PRPH2, CDH23, RAX2, ADGRV1, SEMA4A, OPA3, PDE6G, PITPNM3, CYP4V2, CRB1, CRX, TULP1, GUCA1B, OPA1, HMCN1, COL11A1, PRPF6, NMNAT1, KLHL7, OPN1MW, CERKL, GPR179, CA4, C1QTNF5, CNGA1, GUCA1A, RP1L1, IDH3B, BEST1, OAT, CLN3, COL9A1, LZTFL1, CDHR1, ROM1, SAG, SDCCAG8, TMEM126A, IQCB1, AIPL1, TMEM237, PAX2, UNC119, TTPA, TREX1, VCAN, FAM161A, TIMM8A, PLA2G5, BBS9, LCA5, DHDDS, MKS1, CNNM4, PCARE, LRP5, ATXN7, GNAT1, LRAT, KIF11, TSPAN12, CHM, PRPF31, OPN1SW, PDE6C, CACNA1F, NR2E3, ARL6, PRPF3, FZD4, RBP3, USH1C, RPE65, HARS1, RD3, WDPCP, BBS10, GNAT2, CC2D2A, INPP5E, CLRN1, PEX2, NDP, IMPG2, EYS, NYX, CACNA2D4, RDH5, SLC24A1, USH2A, MFRP, MKKS, RDH12, RPGR, RPGRIP1, CFAP418, CNGB1, PDE6B, RGS9, RB1, NRL, TIMP3, CIB2, PGK1, PRPF8, RGR, GUCY2D, PDZD7, BBS4, ABHD12, RBP4, ABCA4, IMPDH1, MYO7A, PCDH15, PEX1, TOPORS, TRIM32, RP2, BBS12, COL2A1, NPHP4
Column: bjophthalmol-2015-306939supp_table.xls-table_of_gene_names_and_refseq-Gene_Name

Paper: PMC4826887
